Paper: PMC6424902
Source: Rummagene, which extracts columns of genes from supplementary tables. Genes are given as human symbols even where the study used another organism, and not in the table's order.

Column: Table_1.XLSX-all_differentially_expressed_ge-Row_names
Caption: genes were estimated between SHANK3 knockdown and control groups across four measurement time points (**Supplementary Table S1**)  Differential expression between SHANK3 knockdown and control groups  Click here for additional data file
Genes (1489): TET3 ZNF84 NEK6 ZNF260 COL9A2 PRSS8 DNAJC1 PCDHGC3 TUNAR AMIGO2 PTGDS SSH3 PRDM8 BEND4 TLE3 RNF43 SHFL RXRA IER3 LUM HAGHL LCOR FAM229B ETS2 CUX2 FGF17 NEIL1 PLOD1 RBKS PLEKHO1 NAP1L2 UIMC1 CD81 STK17A VWA3A SLF2 DIPK1C SPX SYNPR ZNF268 ASS1 FEZF2 ARHGAP26 ERBB4 ANXA6 CYP26A1 PDE2A GOLGA7 RAX ACBD4 COL6A2 ZNF618 BHLHE41 ID1 MPZL2 MVP C20orf96 ZNF644 TSPO SLC39A11 SSTR3 BAG5 STK24 PPP1R12A MKRN1 FAM222A YY1 AGPAT2 DMKN ZNF467 STXBP4 SMNDC1 CCSER1 LAMA5 PLPP3 ACSS2 ZSCAN9 JARID2 RPS6KB1 EMILIN1 KDM6B SLC7A8 MCL1 ARHGAP18 CORO6 BMP6 PTK2B EMP3 PCDH11X IFITM2 ST8SIA5 GPR50 ATRAID SLC41A1 NAGLU LOXL1 EYA4 TIMP2 HNMT WNT11 CDH11 RPE65 S1PR5 IL17RD PRSS35 SLC2A10 FRAS1 KDM7A ADGRA1 SECISBP2 KIFC2 FAXDC2 SPAG6 SHISA6 FOLH1 SERTAD4 KCNK6 EMILIN2 FANK1 PRELP CYP26C1 ZBTB47 TESMIN ATP7B EPAS1 RNF152 RIC3 STIM1 NTF3 CXCL12 EPCAM TNFRSF1B ANKRD1 CIMAP1B IFI27L2 DIAPH2 TNFRSF10D PPIL4 ADAMTSL1 NWD1 HS3ST4 ARMC3 NHLRC2 UNC13B CECR2 NFE2L2 ZNF10 PCDHGA3 NFIB DBN1 MAP6 PMEL ZMYND10 CCNT2 UHRF2 NR4A1 CDK18 POGZ SFXN5 GABRA4 COLGALT2 HBEGF SOCS1 PCM1 IL17RC MYL5 NAP1L3 LRRC1 ZNF787 NUDT18 LRRC75A ATP1A2 PROKR1 ZNF605 HPN RASGEF1B INHA SIPA1L1 DCN ARHGDIG PTDSS1 RBM47 CTSV TPST2 CLU ALDH3B1 STUM WNT3A TM4SF1 ODF2L ERLIN2 CA12 IFITM1 PCED1B KIRREL3 SMIM18 TBXA2R GPRC5B NDP APOA1 SC5D SORCS2 SLC66A3 ZNF821 C1S PCGF5 MYOF COL26A1 EPHA1 KDM3A GAS1 MMP2 CDON MBD6 TCF7L2 GRIK4 GAS7 DKK3 MICAL2 LINGO3 SEMA6A SVOP GAS6 SLC1A3 CDH17 LPCAT4 NIPBL ZNF844 NEUROD4 ADAMTS18 HLA-C ARID1A ADAMTS3 FAM107A DYNC1LI1 LDLRAP1 FNIP2 ANKRD9 SNRNP70 RASSF4 DNM1L TEK EYA1 PARP14 DUSP1 TC2N PGGHG POPDC3 CPXM2 MEOX1 RSPO2 MAP4 SLIT2 ZNF292 UST IGSF3 LRP4 PRKCQ OTP MFAP5 HDIP1 IHH MMP14 LRRFIP2 EFCC1 ITM2B ZIC5 PAMR1 STRA6 SHISA2 NADK2 COL9A3 TRIM22 AGO2 PIM3 SFPQ PODXL CYP27A1 UVSSA COL4A5 TMEFF2 HTRA1 AGT F2 BAIAP2 TNKS CARS2 SYT12 MID1 PPIC UPF3B HSPH1 DAW1 PACSIN1 MTX2 LRRC61 FAM3C IGFBP4 RBM39 PEA15 ETNPPL ARHGEF25 KRABD4 ALDH9A1 FGF1 ARSI SMAD4 BAG1 CCAR1 MAFB ABTB3 BFSP1 ZNRF3 NUDT4 S100A4 PBX3 RUNX2 CNOT4 PCP4 BMP5 ABCC4 NKX2-3 ZNF33A HSPA1B MAPK4 SENP6 ATP6V1G1 NINJ1 ACTR1B ABHD6 NR5A1 SPARCL1 APOH OAF RGMB OTUD1 AP2B1 DEGS1 FAM181B ZC4H2 GPER1 KCNG1 GDF10 NMNAT2 ECM2 KIF19 HS3ST3B1 SNAI2 TRIM25 CP CA4 ANXA2 BEST1 ZNF154 CDH8 WWC1 SLC17A8 MXD1 ST7 EGFL6 OBSL1 SEL1L3 FIBCD1 APH1B SLIT3 PLCD3 INPP5D KRT18 DEAF1 AHRR MAN1C1 GRIK1 VASP SF1 ITPKB MRC2 RDH10 BAMBI SYN2 MME KCNIP3 TNS1 KCNK1 DNAJC3 PTN PLPP2 BBOX1 PLAA DDX39B EBF1 SYNGR3 TMEM64 CTSC IGDCC3 CLDN6 PIN4 SSTR2 PCDH8 YAP1 FBXW7 FUT1 COL5A1 SPTLC3 B3GALNT1 PPP2R5A QTMAN TTYH2 LFNG FAM163B ENPP5 CNTN5 HSPG2 ALB TFAP2C LRRC49 HPCAL1 RGMA FAP NFYC DDN ENY2 TNFRSF1A LRP10 LGI1 DYNLL2 PPEF1 BGN IFI27L1 UBTF LHFPL2 ITGA5 SERPINE1 SHC1 HTR7 ADD3 CLK1 EBF2 RRAGD ITPRID2 SCNN1A PNMA8B NOTCH2 GPATCH2 CEP15 LAMA2 ONECUT2 NSMF HCN4 LZTS3 SUSD6 LAMB1 DUSP16 RGS11 ADGRB2 PAPSS2 SREBF1 PSAP SPAG8 PSD4 NTS LRIG1 POLR3G PPP1R14A SYNDIG1 SLC7A2 SCG3 TAGLN3 IGF2 GRAMD2B ARL4D DYRK1B RASAL1 HEY2 IFIT3 LPCAT2 POFUT1 RBM20 VSTM2B DMRTA2 ZNF449 PXDC1 ARAP1 RMND5A SVEP1 INPPL1 NPAS4 PEG3 CLXN EPDR1 SHC4 TKTL1 SYDE1 IFITM3 GABRB3 KLHDC10 MAML1 CNTN3 COL1A2 FBLN5 PHYHIP LAMC3 TMEM229B BST2 RAB25 LIMS2 CIMAP3 NOS2 GFAP PLCD4 SLC29A2 CHST15 ACTR10 FAAH2 HIC2 ZNF300 CYRIB SERPINA5 MSX2 ZNF197 AKAP13 NPAS2 CCNJ NPY1R S100A16 MRAP2 SPATS2 NOTUM PRX SPTBN2 CELSR1 NBPF14 MUC3A PHC2 HSPA6 PTGFRN SRY NOVA2 CXXC5 MSRA D2HGDH FNTA PKP2 FILIP1L ZNF107 ATP6V1E2 SCN4B XPNPEP1 FERRY3 TCF12 VRTN PACSIN3 SCARB1 MAP3K19 RHOC PARP12 EMILIN3 TMEM131L RARG AP3M1 HRK ABLIM1 IRF2BP2 MYH7 SMARCAD1 ABCD2 EPHX1 EML3 WASF2 ITIH2 COL18A1 MAFK PAQR8 TNMD CRLF1 GCNT1 PLPPR1 ZNG1B DOCK6 VPS50 ZNF536 CD99 FXYD5 PITPNM3 HSF4 SLC15A3 PPFIA4 SIM1 C1QL1 RAB21 STAT6 ADCYAP1R1 BCLAF1 ACSL4 MAPK10 LRIG3 CYGB SH3PXD2B LTBP4 AFDN PCDH7 APP TCF4 C2orf92 INSM1 DPP4 SAMD11 STRN4 ZCCHC24 FAM222B LAYN TRIM65 FKBP11 PRKX STMN4 GLB1L3 AFP HLA-A RYR3 TNS3 IFIT2 AHSG NFATC1 MMP11 NTNG1 HEATR5A RSBN1L EGFR C1orf115 FAM167A PLXND1 SSC4D TIMP3 DGCR6 DCT BCAN PITX2 TNFRSF12A MMP17 ATP1B2 MDFI CA8 NOG TXNIP KEAP1 NLRP1 APCDD1 VWA1 L3HYPDH VIPR2 NEUROG2 CBARP SLC4A4 ITGA6 KIAA1958 SMAD7 HS3ST3A1 MEP1A SYNDIG1L ADAMTS9 L3MBTL3 SOX11 RBM14 GABBR2 PSPC1 PER3 CDC42BPG FGF13 NPTX2 RAP1GAP MCTP1 SOS2 JAK3 DPP7 ABCG4 DUSP9 GMPR SERPIND1 RAB11FIP4 AHR SEMA3B FUOM VASN NHLH1 COL2A1 IGFBP7 BTF3L4 PLAAT3 TLL2 ALOX15 SPATA20 SRSF8 ALS2CL IGFBP5 FST ARRDC4 CHST3 HAS3 EGFL7 ISM2 MAGT1 SUGT1 RYR1 SH2D3A RHPN2 SCUBE3 RSPO3 INO80D FOXC1 CSRP1 ANOS1 ZNF562 CRYAB DRC7 SRD5A1 TLN1 TNC ZFP36L2 BMP3 LRP2 SHANK3 SPHK1 TIA1 MAP7D2 PITX1 DLL1 RASSF3 SLC4A2 MSX1 CSMD3 CFAP90 ID3 RORB UNC93B1 CFAP44 CD200 RHBDL3 MAP4K4 CGNL1 PTPRM EZR SNX22 RASSF9 DHRS3 JCAD ALDH1L1 AEN VOPP1 EEPD1 PRUNE2 EPCIP KCNB1 ACTG2 ADAM33 CATIP ZSWIM5 SVIL DNAJB1 CACFD1 IER5 FKBP9 TIPE1 FGD6 KLHDC8B DOC2B B3GNT9 EXOC5 CBX3 ID2 PRODH MAGEL2 HES6 FRZB FOXF2 ATG4D NCOA5 CDH20 ADAMTS6 IL6R ARHGAP29 KCNN1 PLEKHB1 NEUROD1 APOL2 LTBP3 PLOD2 MEGF10 HLA-E S1PR3 IL1R1 CORO2B LITAF MAP2 ROR1 GDF15 WNT8B TRPM3 PHF3 MED17 CAPG NR2F1 SEMA6B SMIM10L2B MEIS1 TTR CDC20B SCN9A OBSCN ANKRD10 NATD1 TSPAN19 FAM114A1 SHISA3 NEURL1 ZMYND8 HS6ST1 SMARCE1 AQP4 ZCCHC12 ELMOD1 USH1G HDAC1 PCOLCE2 GDPD2 NTM PC IKZF1 INHBB TESC RASD2 CPNE4 TMEM51 SCN11A TAGLN BMP7 OPRK1 BRPF3 ZNF585A KLF5 SLC9A5 ALDH1A1 ESR2 XYLT1 KEL SCN3B CLMP MEGF6 ISLR CRISPLD2 EFEMP1 NCOR2 CTNNBIP1 SPTBN5 SYNPO RPS27 ZFP37 DLGAP3 LRRN4 LGI3 HHIP DZIP1 SMOC2 ZNF420 ZNF33B WFS1 TSPAN13 MLXIP F11R PLG CDC42EP1 PTGS1 LEO1 TSPAN9 SULF1 COL15A1 APOB NEFL LPIN2 GDF7 B4GALNT3 FASN METTL14 STC1 CAPSL CMPK2 VGLL4 MTHFD2 CREG1 CMKLR2 SERTM1 MARCHF3 FOLR1 AMBP DNASE2 DHX57 TCIRG1 ZNF431 C1QTNF6 NR3C2 MYRF TLE6 RNF187 PLS3 CRTAP SRSF6 PLTP SCD QPRT COL5A2 SP5 EPC2 S100A14 BACE2 TMEM198 TFCP2 FXR2 NEUROG1 ADAMTS12 TMEM63A VTN CEP41 SAT1 KCNQ5 SERINC5 FOXB1 TXNL1 MMP28 LEF1 APOE ACOX2 USP2 SMIM43 LHX2 PNCK PLIN3 GULP1 CRCP ZNF664 MT3 TSPYL5 STAT3 ELFN1 AEBP1 DOCK11 TVP23A RSPO1 TGFBR1 PLEKHH1 FOSB HES4 PPP4R3A ZNF503 MARVELD2 CTXND1 B2M GALNT5 HKDC1 RBAK MAPK8 SFRP2 NGEF ZNF711 LYN RAC3 ADA PALMD DSTYK ETV1 COL5A3 MATN2 SOX9 GALNT14 COPS3 TMT1B COL1A1 TFPI SRRM3 TGFBI ASPH CFH MYH6 LRRTM1 TSPAN7 RPS27L PCED1A ERFE NRBP2 C1orf50 PGM5 SUPT20H PNMA1 TXNRD1 PLEKHA4 PLAGL1 CDC42 RPH3A IFI6 LRRN1 SAXO6 IGF1R FRMD3 EGFLAM KHDRBS2 SLC4A11 RASSF10 IL33 PRKCD BMP2 PRPF39 ACADVL RIPK4 POLB FJX1 TPBG ITGA9 ZNF195 OLFML3 LPL ZNF85 WDR38 ZNF217 CLCN4 GAL3ST4 COLEC12 THEM4 LBH MTCH2 DAG1 RMND1 IFIT1 CASQ1 KLHL9 RBM27 AP1M2 ALG9 WDR49 PLA2R1 STX2 RGS8 EMC2 KCTD10 NT5C2 CIB2 HES5 RIPOR1 SREK1 FOS GATA2 TPM2 MAP3K6 LSM11 DICER1 GATM EFR3B ADGRB1 MRPL42 GPC4 WLS HHLA1 BRMS1L LMNTD2 BAALC EIF1B VEGFA KCNK9 PIP4P2 DCAF4 TNNI1 PSMC1 ABCA13 PSMD6 DIPK2A GPM6B H2AC6 CCDC184 CD44 SNTB1 SLC6A7 SCARF2 BEND5 MIDN DAAM2 MBTD1 CDC42EP5 CSNK2A2 RASL10A CDH12 KCNK12 UNC5C SLC7A7 ZNF594 VAV3 BRAF CYFIP1 PPP1R10 ZNF93 RANBP2 ZNF703 GALNT17 LYPD1 IRS1 RAB17 SLFN11 NPC2 SPINT1 ITGB4 POU5F1 LRCH3 MAF MECOM GPNMB LGALS3BP MATK CALM1 HEG1 SKIDA1 TNFRSF11B RASL11B AQP1 PSMB8 JAG1 GRIN1 LDHD CACHD1 UBN2 SLC22A17 TRIP10 CSPG5 TUBB6 PARM1 CTDSP1 IRAG1 RTL5 UBALD2 FREM1 CNTN2 CYBRD1 TET2 ITPR2 NEFM WNT7B OLIG2 KRT19 LASP1NB BRD1 RHOV SMARCA2 PDGFRB LRP1 CHST7 NOP58 INA ELF4 TLN2 HSD17B14 NEURL1B KCTD12 NDRG2 A2M CHPF PDZRN3 EID1 RPAP2 PCDH19 SUSD4 LDB1 SLC16A2 FAM241B MTARC1 STARD4 SLC1A4 CCDC80 MSN CFAP45 PLXDC1 TRIL HEPH TNPO1 RASGEF1C LCP1 CFAP52 GLIS3 EPHA10 KAZALD1 CD59 VAMP8 GSX1 PARD3B RBM18 CYP1A1 LAMA4 SLC6A11 FLNB RSRC2 TNRC6C CYP20A1 SSBP3 HRH1 FBLN2 CTSH LGR6 MTF2 RAB29 VAT1 COL6A3 MFAP4 FZD6 TPCN1 C1R TUBA4A SKIL WIF1 AMOT PIP4K2A YIPF4 CNN1 OLFML2A BHLHE22 SLC30A1 KHDRBS1 TRH CBY2 PGM1 PHF21B SMC3 NR2F2 TRIP6 HAS2 SLC2A4 CHST2 SLC24A1 GJA1 TMEM121B DSE CLYBL NFE2 COL3A1 DPF2 GRB14 AGO1 SDK2 SLC15A2 CASZ1 VIL1 GALNT13 CTBS SPATA13 KIFC3 SMG7 MITF NFIX ESPN AJUBA PAX6 CHD5 CHD1 GPRC5C EPS15L1 TANC1 FBRSL1 FAM221A TRIM47 CDH1 NCKAP5 CES3 FN1 H1-2 ZNF385A COL4A1 MAPK15 TMCC3 MICALL2 TF ETFB SOX13 ICAM5 NTRK2 R3HCC1L ADAM15 B3GAT2 CXCR4 RBMS3 EFNA1 DLC1 FYB2 PELI2 ARRDC3 STOM TSPYL4 F3 ITPR1 SERPINE2 WNT5A PALD1 FKBP10 UNC5B PLP1 OTX1 PARP11 LAMB2 SPATS2L ZSWIM4 ADGRG1 EOMES SLC39A5 STPG1 GNG7 NPNT MAPK6 DISC1 VWA5A NCDN TRABD2B LYNX1 PPFIBP2 TNR ZNF610 ZNF516 KMT2A RHOBTB1 CTNNA1 ZNF766 PGPEP1 NKD1 APOL4 SMDT1 S100B DRG1 GLI2 HOPX IGSF8 NRN1 POSTN PTBP3 SLITRK4 NAV2 ARHGEF10 CYSTM1 FBN2 CEBPD ABCC1 DCC HSPA1A TMEM179 GLG1 ITGB7 PRCP CEP57 ACVR2B MNX1 NOXA1 MGAM RUBCNL MIF4GD HNF4A ANKRD34B FAM227A PRND MGMT GADD45B SMARCD1 MLF1 TMEM45A SORL1 GRIN2A ARHGAP31 NFIL3 COL23A1 PRPF38B DRC1 AGAP2 UBE2R2 HTATSF1 HMGN1 EFHC2 PDIA5 LMX1A NOD1 RAB26 NAGS FSTL1 PROCR PTPRT FOXJ1 POU3F1 TRAF5 SLITRK3 FMOD CD9 TGFBR2 LIPA ITGA8 RAPGEF6 TRIM45 PTPRK TTYH3 TNFRSF19 COL8A2 GDAP2 SRGAP3 P3H4 VEZF1 TSKU UBXN7 ADCY1 LMO4 HNRNPH2 CD248 ZBED11 ABCA8 CHORDC1 PLAC9 TENT5B RANBP10 ADAMTS17 SSPN CHAC1 PLEKHF1 GNG12 CRTAC1 PDGFRA ENHO COL21A1 MBIP RBM4B NAA16 PDLIM4 LRAT CDS1 GAS2L1 ZNF121 MCAM NFATC4 PCDH18 COL16A1 IMPDH1 LYPD3 ALCAM ANAPC16 ARHGEF26 MLLT10 NUFIP2 TCF7L1 GLB1L PIP5K1B SIAH1 SPOCK2 LRRN2 COG7 FZD7 SNN CCDC88C ALDOC DLL3 CLK4 ZNF326 ACKR3 CCDC112 TEF EGF MLXIPL C6orf141 ZNF100 PRR29 RHOH THBS2 LMO1 XRN2 CCN1 BCAM NBPF26 CNOT6 DMRT3 ZIC2 GSN FOXD2 SORBS2 PRNP SENP7 PROS1 PLEKHA8 GPCPD1 CA2 GRAMD1B B4GALT1 H4C15 LGALS3 NID2 DDR2 MANEAL
